Paper: PMC11378602
Gene lists read by software from the paper's tables and supplementary files (Rummagene). Names were converted to human gene symbols, whatever the organism studied; row order is not kept.

Column: 11658_2024_Article_633.nxml-Table_1-Gene
Genes (15): ATP13A2, CTSF, DCTN1, GBA1, GRN, LRRK2, MFSD8, OPTN, PSEN1, SCARB2, TBK1, TMEM106B, TMEM175, UBQLN2, VCP

Column: 11658_2024_Article_633.nxml-Table_2-Gene
Genes (6): APP, FUS, HTT, MAPT, SNCA, TARDBP
